Source: Rummagene, which extracts columns of genes from supplementary tables. Genes are given as human symbols even where the study used another organism, and not in the table's order.

Genes (17): AQR, CDC40, DNMT1, DNMT3B, EIF3G, EIF4A3, PRPF3, PRPF8, RPL10, RPL23, RPLP2, RPS6, RPSA, SFPQ, SNRNP27, SNRPG, SRSF3
Column: 42003_2022_4139_MOESM5_ESM.xlsx-Sheet1-Unnamed_1
Caption: The Brunello library (CP0041) was used for genome-wide CRISPR/Cas9 pooled screens (Broad Institute)**2**  Supplementary Data 2

Genes (5): DNMT1, DNMT3A, DNMT3B, RPS6, RPS9
Column: 42003_2022_4139_MOESM8_ESM.xlsx-CRISPR_THP-1_Fig_1F-Gene; 42003_2022_4139_MOESM8_ESM.xlsx-CRISPR_OCI-AML2_Fig_1G-Gene
Caption: data used to generate plots shown in Fig. 1 are available in Supplementary Data **5**  Supplementary Data 5

Paper: PMC9633652
